Gene lists read by software from the paper's tables and supplementary files (Rummagene). Names were converted to human gene symbols, whatever the organism studied; row order is not kept.

Genes (6): ARHGDIB ARL14 GSTM2 HR IDH2 LURAP1
Column: 12935_2019_Article_950.nxml--Variables
Caption: nomogram, each predictor was assigned a score. Based on the Cox analysis results (Table **1**)  Coefficients based on a Cox regression analysis of six genesHRARHGDIBLINC00526IDH2ARL14GSTM2LURAP1

Genes (148): ACOX2 ADAM32 AGR2 AKNA AMT ANGPTL2 ANKRD22 ANKRD65 ANXA9 AQP1 ARHGDIB ARL14 ART4 AURKC AXIN2 BHMT2 BTBD3 C17orf107 C1orf116 C1orf162 C2CD4D C8orf88 CAPNS2 CCDC8 CD93 CDIP1 CEP41 CERKL CIART CIDEB CLDN4 CLIC6 CMTM3 COX7A1 CRYAB CSAG1 CSTF2T CX3CL1 DAPP1 DNAH14 ECHDC3 EHF ELF3 EMILIN1 EPHX3 FAS FBXO17 FERMT3 FXYD3 FZD7 GATA2 GDPD3 GPR183 GPX7 GSTM2 GYPC HCAR1 HCAR3 HHEX HOXA10 HOXA11 HOXA7 HOXB6 HPDL IDH2 IFFO1 IRX3 IRX5 ITGA5 ITPRIPL1 KANK2 KCNJ8 KLF11 KLF2 KLHDC7A KLHDC7B KRT19 KRT8 LURAP1 M1AP MAP1LC3A MEF2D MFAP4 MOB3A MOGAT2 MRGPRD MSC NAALADL1 NKAPL NRSN2 NT5E NUPR1 OLFML3 PHYHD1 PITX1 POF1B PPP1R18 PSMA8 PYGO1 QSOX2 RASEF RBPMS RCOR2 RHOBTB3 RPL39L RUSC2 S100A16 S100A5 SERP2 SIT1 SLC43A3 SMO SNX31 SOWAHC SOX30 SPAG6 SPHK2 SPRY4 SRPX2 STAT5A SYCP2 SYNM TBX18 TCEAL7 TDRD1 TMEM101 TMEM106A TMEM220 TOR4A TPM1 TPM2 TRIM11 TRIM61 TTC23 USP44 WBP1L ZDBF2 ZFP82 ZKSCAN7 ZNF334 ZNF354C ZNF418 ZNF454 ZNF492 ZNF501 ZNF582 ZNF732 ZNF879
Column: 12935_2019_950_MOESM2_ESM.txt--id; 12935_2019_950_MOESM1_ESM.txt--id
Caption: In total, 167 genes were identified (Fig. 1; Additional files 1, **2**)  Additional file 2: Table S2. Methylation level of 167 driven genes

Paper: PMC6729005
